Paper: PMC2997066
Gene lists read by software from the paper's tables and supplementary files (Rummagene). Names were converted to human gene symbols, whatever the organism studied; row order is not kept.

Column: pone.0015068.s005.txt--Display_name
Caption: The analysis focused on 459 genes encoding proteins with protein kinase activity (**Table S1**)  (TXT)  Click here for additional data file
Genes (451): AKT3, PLXNC1, CLK2, STK32A, CDK17, LRPPRC, PIM1, PHKG2, EPHB2, EPHA10, PDK4, STK3, DCLK2, RIOK2, DYRK3, ATMIN, EPHA4, MELK, MAPKAPK5, CAMK2A, NTRK3, PDK3, FASTK, BRSK2, CAMK2G, GRK6, ALPK1, LMTK1, CAMK1, PBK, MLKL, SGK1, ERLIN1, NEK9, PTK2B, OXSR1, AURKB, CDK14, PAK6, MAP3K5, AAK1, TEC, STK16, STYK1, MAP2K4, PRKAA2, NIM1K, PRKCQ, ZAP70, MAPK14, MAP3K4, MAP4K3, TRIB3, PDK1, TRIB2, DAPK2, MET, WNK1, CSF1R, NEK2, EPHA2, FRK, PLK1, TAOK1, SRC, BTK, RPS6KA6, PRKCE, MAP3K14, PRKD2, TESK2, CAMK2B, PRKCH, ULK2, MAP3K7, TNNI3K, RAF1, LIMK1, INSR, MAP3K9, TRIB1, PTK2, EIF2AK4, PDGFRL, CDK13, NEK7, FGFR3, DDR2, TTBK2, CDK7, MAPK11, MOS, ALPK2, CDKL1, TPR, PRKD3, SYK, SBK1, MAP2K2, FER, MAST1, EPHB4, EPHB6, CDK6, ACVR1, PIM3, CSNK1G3, ABL1, RPS6KA2, STK38, MATK, WNK2, NEK6, RIPK3, PTCD2, NTRK1, MAP2K6, ERBB3, IGFN1, MARK1, FGR, EPHA8, MAPKAPK3, MAP3K13, GAK, IKBKB, RPS6KB2, DCLK1, PLXNA2, ACVR2B, CAMK1G, HUNK, CDK20, RPS6KB1, AKT2, ARAF, DDR1, MARK2, GRK2, PRKCI, TAOK2, RPS6KC1, EPHA1, VRK3, PRKCZ, SRPK2, PRKDC, TNK1, EIF2AK3, SLAMF6, MAP3K12, ROS1, IRAK3, PDK2, JAK2, STK35, CDK19, PSKH2, MAP2K5, RPS6KA5, TTBK1, EPHA3, MAPK10, ERBB2, PASK, EEF2K, TNIK, CERT1, OBSCN, MAP3K11, STK24, TLK2, TSSK2, TAOK3, LIMK2, RYK, LAMTOR3, EPHA7, PRKCG, STKLD1, SH3BP4, HIPK1, MARK3, PAK2, SLK, PLXNB1, PDGFRA, TIE1, RIPK1, FYN, TSSK1B, IRAK2, BMPR2, KDR, PINK1, GRK4, MAP3K1, MAP3K20, PLK4, YES1, IKBKE, MAPK7, FGFRL1, CDK9, PTK7, KSR1, CDK16, NTRK2, GRK5, CDK2, PRKACA, PLXNA1, PRKCD, CLK4, PKN1, PNCK, STK26, MAP3K7CL, PSKH1, ACVRL1, PDIK1L, AURKC, BRAF, CAMKK1, SPEG, FES, DCLK3, TESK1, ILK, HASPIN, ROR2, FGFR4, ROR1, BUB1B, RET, ALK, CAMK1D, MAPK12, DYRK1A, RPS6KL1, TYRO3, NEK8, EPHB3, CILK1, NEK1, DNAJC6, RIPK4, LATS2, WNK4, STK33, STK17B, DYRK2, PKN3, MARK4, MAP4K1, MYLK4, STK32B, FGFR1, PLXNA3, MAP2K3, ABL2, PTK6, CSNK1G2, VRK2, CDK12, ACVR2A, MYLK3, IRAK1, MAP3K10, DYRK1B, STK40, EGFR, NRBP2, MAPK1, MAST3, HIPK2, ERN2, ATM, PKN2, INSL3, PDPK1, PRP4K, MAP4K4, VRK1, CSNK2A2, CDK3, NEK11, MAPK8, SNRK, FGFR2, MYLK2, MAPK13, STK11, PIM2, BCKDK, MPP1, TBK1, CSNK2A1, MST1R, PRKG1, HIPK3, CD2, MAP3K21, CAMK2D, TXK, PRKCA, HIPK4, CSK, GRK3, EIF2AK2, STK4, IGSF22, PAK5, RSKR, RPS6KA3, PRKACG, MAPK3, CDK4, TTK, MAPK6, GRK7, MKNK2, SRMS, FLT3, ACVR1B, BLK, LYN, TNK2, CDC42BPG, MAP4K2, MINK1, FLT4, CHEK1, DYRK4, SIK2, RPS6KA4, RPS6KA1, KSR2, PAK1, RIOK3, ULK1, STRADB, CDKL3, NUAK2, CDK15, MTOR, STK36, SGK2, LTK, MAPK15, MAP3K2, TGFBR2, PKMYT1, CLK3, KIT, AURKA, MASTL, SIK3, CAMKK2, CDK5, ITK, INSRR, BMX, GSK3B, AKT1, PLXNB2, ATR, MAPKAPK2, IRAK4, DSTYK, PLK2, GSK3A, NRK, EIF2AK1, MAP4K5, NEK3, CLK1, NRBP1, TYK2, MUSK, ROCK2, AXL, CDC42BPA, MYLK, STK39, LMTK3, MAPK4, PLXNB3, WNK3, MAK, MKNK1, WEE1, CSNK1E, TEK, TAF1, STK32C, BRSK1, RIPK2, PHKG1, STK10, CDC42BPB, AMHR2, MAP2K1, PLK3, CDK8, BUB1, SGK3, EPHA6, HCK, DAPK3, MAP3K19, CDC7, PLXNA4, LMTK2, TSSK3, LATS1, LCK, MAST2, DAPK1, MAP3K3, CAMK4, PRKACB, MAPK9, CDK18, CSNK1A1, MAP3K6, STK17A, MAP3K8, PAK3, NLK, MERTK, SRPK1, CDK10, TLK1, TSSK4, CSNK1G1, PRKCB, PDGFRB, SRPK3, PRKG2, CHEK2, CDKL2, CIT, PAK4, JAK1, PLXND1, CDKL5, PRKAA1, RIOK1, STK25, EPHA5

Column: pone.0015068.s005.txt--Ensg_id
Caption: The analysis focused on 459 genes encoding proteins with protein kinase activity (**Table S1**)  (TXT)  Click here for additional data file
Genes (446): JAK1, KSR1, PRKACB, LMTK1, CHEK1, EPHA1, DAPK2, CDK20, NEK6, TNNI3K, RIPK1, MAP3K2, PDPK1, PLXNB2, MAP3K1, YES1, SRMS, EPHA2, CDK1, MAPK10, BLK, FGR, PKMYT1, STK17A, PDGFRB, PLK3, INSR, FGFR2, STK35, CAMK2B, NUAK2, MAP2K1, CDKL2, RET, MST1R, PRKCH, DYRK3, TEC, PDK1, NRBP1, IGFN1, EPHA5, TAF1, MAPK4, WEE1, NIM1K, NEK11, PLXND1, TAOK1, ALPK1, IRAK1, DYRK2, VRK1, PDIK1L, PRKD3, HCK, PLK2, JAK2, ULK1, MAP2K2, MAPKAPK3, CILK1, ERN2, CAMK1, CDK5, FGFR4, STRADB, ATR, MAP2K4, PLK1, STK32A, GRK7, IGSF22, CLK1, RIOK3, TEK, SRPK2, BRSK2, CDC42BPA, HASPIN, FLT3, MAPK7, CHEK2, RSKR, DCLK2, VRK2, RPS6KC1, BCKDK, TRIB1, LATS2, NRBP2, CDK19, PRKACG, MAPK12, CAMK2D, SIK2, EPHA10, ERLIN1, PAK2, CSNK2A2, DCLK1, PRKG1, MAP2K6, PRKG2, MAP3K21, GSK3B, PLXNA2, CDK12, MAP4K5, TNK2, STK26, EPHA7, LRPPRC, LIMK1, PIM2, FLT4, CDK4, MAPK1, HIPK2, CSNK1G1, WNK2, MAP3K13, MTOR, MYLK3, RIOK2, NRK, CSF1R, PRKCD, RIPK4, EPHA6, CLK4, MAST2, PDGFRA, MAPK8, DYRK4, KDR, ATM, DAPK3, MLKL, PRKCQ, AAK1, HIPK3, RPS6KB2, MOK, FGFR3, CDK10, SYK, RPS6KL1, EEF2K, CDK16, TLK2, TSSK1B, MAP2K3, GAK, PRKCG, FER, MAP3K5, RIPK2, SRPK1, ACVRL1, AURKB, STK25, MAPK13, GRK3, STK24, BMX, AKT1, STK17B, INSRR, RPS6KA4, FRK, STK11, FGFR1, CDK18, HUNK, GSK3A, PRKCZ, CSK, NEK1, MAP4K4, MPP1, ABL1, MATK, CSNK2A1, MYLK2, MKNK2, PRKACA, EPHA3, ILK, SNRK, CDK2, DNAJC6, RAF1, SRPK3, PRKAA2, MUSK, MAP3K4, AURKA, PDK2, TPR, ACVR2B, ULK2, MOS, MAPK15, DYRK1B, NEK8, MAP3K7CL, MYLK, ERBB2, OXSR1, PSKH1, TYRO3, ACVR1B, ROCK2, RPS6KA2, KSR2, MAP3K10, TRIB2, GRK6, SGK1, TESK2, PTK2, DDR2, PTCD2, PINK1, MAP3K14, DCLK3, PAK1, FASTK, CD2, EPHB6, PNCK, MAPK11, RPS6KA6, MINK1, GRK4, TBK1, PHKG1, PLXNB3, TTBK1, ROS1, STK32B, MAPK3, PLXNC1, PLXNA3, NTRK2, MAP3K7, RPS6KA3, AKT2, PRP4K, BMPR2, NEK3, JAK3, MAP3K3, EIF2AK1, MAP3K9, CDKL1, EIF2AK4, SRC, NTRK1, PAK4, PASK, EPHA8, CLK2, GRK2, MAP3K6, MAST3, NLK, CAMKK2, MELK, EGFR, PTK2B, AMHR2, STK32C, TNIK, MAP4K3, MASTL, CDK7, MERTK, NTRK3, CAMK1D, SGK3, TNK1, RIOK1, ERBB3, STK38, CDK6, LMTK2, TESK1, SIK3, DSTYK, VRK3, CSNK1A1, CDKL5, PKN1, EPHB4, MARK1, MAPKAPK5, STK16, TSSK3, BRSK1, ACVR2A, PAK5, ALK, CDK8, PBK, CDK17, ZAP70, LAMTOR3, FES, BTK, LIMK2, CDK9, MAP3K19, SIK1, RIPK3, PRKAA1, PTK7, PLK4, MAP3K11, TGFBR2, RPS6KA5, PDK3, WNK4, FYN, AKT3, PRKD2, ATMIN, AURKC, LATS1, CAMK2G, HIPK1, TXK, RYK, NEK7, EPHB2, TAOK2, ABL2, NEK9, PSKH2, CERT1, SBK1, BUB1B, STK3, PLXNA1, MAPK14, STYK1, PHKG2, CDKL3, CDC42BPB, MYLK4, LTK, MAP4K1, AXL, MAPK6, PIM1, CDK13, WNK3, LCK, PRKCI, CLK3, CAMK2A, TTBK2, PKN3, PRKCA, SGK2, MAK, CAMK1G, PRKCE, NEK2, MAP3K8, CAMK4, SPEG, WNK1, RPS6KB1, TTK, MAPKAPK2, MAP3K12, CAMKK1, STK36, MAST1, MAP3K20, PDGFRL, PTK6, EIF2AK3, EPHA4, TRIB3, STK33, IKBKB, EIF2AK2, IRAK2, MARK4, MARK2, IRAK4, PLXNB1, SLAMF6, TIE1, DYRK1A, DAPK1, MAPK9, CIT, STK4, TSSK4, PIM3, PDK4, STK10, CDC7, MAP2K5, FGFRL1, OBSCN, CDK15, TLK1, MARK3, MET, PRKCB, CSNK1G2, DDR1, BRAF, BUB1, MKNK1, STK39, TAOK3, PKN2, ROR1, ITK, KIT, LMTK3, MAP4K2, CSNK1G3, RPS6KA1, ARAF, TYK2, CDC42BPG, ROR2, CDK14, SLK, IRAK3, PAK3, STKLD1, STK40, HIPK4, ACVR1, SH3BP4, ALPK2, GRK5, EPHB3

Column: pone.0015068.s005.txt--Name_in_Manning_et_al
Caption: The analysis focused on 459 genes encoding proteins with protein kinase activity (**Table S1**)  (TXT)  Click here for additional data file
Genes (355): DDR2, TNIK, MAST1, GAK, ULK2, BRSK1, ALK, KDR, PLXNB2, MAP3K11, PIM1, MAP4K5, TEK, CIT, RIPK4, CDK4, GRK5, TLK2, MAPKAPK3, CDK6, FLT4, CDK10, LYN, MAPK10, LMTK3, ERLIN1, STK33, MAP4K1, EGFR, BRAF, SLAMF6, CDC7, NRK, MAP3K6, MARK1, FES, PTK2B, MAPK13, NRBP2, BTK, CLK2, SIK2, CDK8, TTBK1, STK11, MAP2K1, SNRK, TSSK1B, STK26, MAP3K13, MAP2K3, CDK7, CDKL2, ACVR1, RPS6KL1, PKN3, PIM3, MAP3K10, FGFRL1, SRC, RIOK2, BLK, CSNK1E, RPS6KA1, LAMTOR3, PLK1, SGK2, CDC42BPG, TNK2, STK17B, MTOR, ZAP70, LCK, MAP2K2, BUB1B, PTK6, MET, CHEK1, INSL3, ROCK2, PIM2, RIPK2, CDK18, NEK7, CSF1R, FGR, DCLK1, NEK3, RPS6KB2, SGK1, PDGFRL, STK17A, NLK, NEK6, SBK1, PDK2, NTRK2, CSNK1A1, DNAJC6, PAK3, LTK, RAF1, AKT1, STK25, RIOK3, AURKC, CDK12, SGK3, CDK20, RYK, KSR2, MAP3K2, MARK2, TPR, ACTR2, CLK3, NEK11, MAPKAPK2, DSTYK, CLK1, PAK4, GSK3A, PKD2, CDK3, CDKL5, CDK17, BRSK2, LMTK2, BUB1, GRK4, KSR1, TAOK2, PLXNA2, SYK, ROR2, PLK4, NEK2, DYRK1A, MAPK6, DCLK3, INSR, PBK, LMTK1, TSSK3, MUSK, SRPK2, DYRK4, GRK2, TYK2, MATK, MST1, TXK, PLK2, CDKL3, SRPK1, TIE1, ULK1, PNCK, PINK1, RET, CDK9, MAST3, FGFR1, LATS1, INSRR, SRM, MKNK2, MAP2K4, GRK3, FYN, PSKH2, ITK, PRKACG, TESK2, RPS6KA3, STK40, IRAK4, AKT3, VRK2, CSK, PKN1, MAK, MAP3K8, AMHR2, SPEG, AAK1, AKT2, BCKDK, RPS6KA5, FGFR3, RPS6KA4, OSR1, DCLK2, HIPK2, EIF2AK2, TTK, CSNK2A2, TAF1, LIMK1, KIT, STK24, MAPK8, STK32A, STKLD1, TNK1, MAP3K4, CDK15, PLXNC1, CD2, MAP3K1, MAPK14, MAP3K7CL, CDK2, PRKG1, DDR1, IRAK2, MAP3K7, ATM, NRBP1, ILK, DYRK1B, GSK3B, GRK6, IRAK1, RIOK1, NTRK1, FER, JAK2, CERT1, MST1R, TTBK2, TSSK4, VRK1, MYT1, IGSF22, MOK, STK36, RIPK1, ARAF, CLK4, CSNK1G2, MAP2K5, ATR, MERTK, AXL, MPP1, FLT3, MAP4K3, GCK, RPS6KB1, ROR1, STK32C, BMX, PRKAA1, PLXNB3, ACVR1B, PLK3, SRPK3, DAPK1, PDIK1L, FGFR2, CDK5, PKN2, PAK2, CSNK1G1, FGFR4, ROS1, HCK, MAP3K19, MARK4, PSKH1, PLXNA1, PTK2, SLK, LRPPRC, NEK9, IRAK3, NTRK3, MKNK1, TEC, CDK16, MAP3K3, PTCD2, PAK1, PAK6, HIPK1, EIF2AK3, CSNK2A1, LIMK2, MAP2K6, TSSK2, MLKL, PASK, PAK5, FASTK, PRKDC, MAPK11, PLXNB1, MAP3K5, MARK3, CDKL1, HUNK, MELK, SH3BP4, CDK14, RPS6KA6, LATS2, TESK1, NEK8, HIPK3, PLXNA4, PDK1, PLXNA3, PLXND1, NEK1, STK3, STK32B, RPS6KC1, DAPK2, PRKAA2, EIF2AK4, RPS6KA2, PTK7, STYK1, CSNK1G3, RIPK3, MAPKAPK5, TBK1, DYRK2, EIF2AK1, MOS, CILK1, MAPK9, DYRK3, MAP3K9, JAK1, BMPR2, AURKB, DAPK3, MAST2, MYLK2, STK35, MYLK, FRK, MINK1, PRKG2, MASTL, TNNI3K, STRADB, CHEK2, VRK3, STK10, HIPK4, TYRO3, TLK1
